Paper: PMC10527519
Gene lists read by software from the paper's tables and supplementary files (Rummagene). Names were converted to human gene symbols, whatever the organism studied; row order is not kept.

Column: biomolecules-13-01285.nxml--Cytokine
Caption: shown increased serum levels of IL-17 in AA patients when compared to controls [15,16,17,18,19,20,21,22,23,24,25,26,27,28] (**Table 1**)  Th1-, Th2-, and Th17-associated cytokines in AA reported in the literatureIL-17IL-17AIL-21IL-22IL-23IL-17FIFN-γIL-2IL-12TNF-αIL-4IL-5IL-13IL-1IL-6IL-7IL-9IL-10IL-15IL-16IL-18IL-25IL-31IL-32IL-33TGF-βCXCL1CXCL2CCL-18
Genes (17): CXCL1, CXCL2, IL10, IL13, IL15, IL17A, IL17F, IL18, IL1B, IL2, IL22, IL31, IL4, IL5, IL6, IL7, IL9
